Source: Rummagene, which extracts columns of genes from supplementary tables. Genes are given as human symbols even where the study used another organism, and not in the table's order.

Genes (6): MT-CO1, BLOC1S3, COX4I2, MT-CYB, MT-ND4, RPS29
Column: toxics-09-00348.nxml--Gene_Symbol
Caption: [44,45]. Thus, we used this approach to verify our results about Microarray (item 2.2.2.2). **Table 1**  Genes selected for qRT-PCR analysis. Primer sequences and associated parameters are includedRPS29RPMT-CO1COX4I2MT-CYBMT-ND4Gapdh

Paper: PMC8704659
